Source: Rummagene, which extracts columns of genes from supplementary tables. Genes are given as human symbols even where the study used another organism, and not in the table's order.

Genes (27): BHLHE40, MARCHF1, MARCHF10, MARCHF11, MARCHF2, MARCHF3, MARCHF4, MARCHF5, MARCHF6, MARCHF7, MARCHF8, MARCHF9, MTARC1, MTARC2, SELENOF, SEPTIN1, SEPTIN10, SEPTIN11, SEPTIN12, SEPTIN14, SEPTIN3, SEPTIN4, SEPTIN5, SEPTIN6, SEPTIN7, SEPTIN8, SEPTIN9
Column: 41598_2022_Article_17104.nxml--Previous_gene_name
Caption: in Excel, with their updated approved gene names and descriptions are detailed in Table **1**  Human gene names that are most frequently converted to dates in Excel. The respective updated gene name and gene description is also providedDELEC1MTARC1MARCHF1MARCHF2MTARC2MARCHF3MARCHF4MARCHF5MARCHF6MARCHF7MARCHF8MARCHF9MARCHF10MARCHF11SEPTIN1SEPTIN2SEPTIN3SEPTIN4SEPTIN5SEPTIN6SEPTIN7SEPTIN8SEPTIN9SEPTIN10SEPTIN11SEPTIN12SEPTIN14SELENOF

Genes (27): MARCHF1, MARCHF10, MARCHF11, MARCHF2, MARCHF3, MARCHF4, MARCHF5, MARCHF6, MARCHF7, MARCHF8, MARCHF9, MTARC1, MTARC2, SELENOF, SEPTIN1, SEPTIN10, SEPTIN11, SEPTIN12, SEPTIN14, SEPTIN2, SEPTIN3, SEPTIN4, SEPTIN5, SEPTIN6, SEPTIN7, SEPTIN8, SEPTIN9
Column: 41598_2022_Article_17104.nxml--HUGO_Gene

Paper: PMC9325790
